Paper: PMC12103014
Gene lists read by software from the paper's tables and supplementary files (Rummagene). Names were converted to human gene symbols, whatever the organism studied; row order is not kept.

Column: 12888_2025_6992_MOESM1_ESM.docx-0-Unnamed_0; 12888_2025_6992_MOESM1_ESM.docx-1-Unnamed_0; 12888_2025_6992_MOESM1_ESM.docx-2-Nodes
Genes (11): BBS9, C12orf57, C2, C3, C4A, C5, C6, C7, C9, PLAC8, SUPT20H
